Gene lists read by software from the paper's tables and supplementary files (Rummagene). Names were converted to human gene symbols, whatever the organism studied; row order is not kept.

Genes (11): ARSB, GALNS, GLB1, GNS, GUSB, HGSNAT, HYAL1, IDS, IDUA, NAGLU, SGSH
Column: ijms-21-01156.nxml--Mutated_Gene_and_Its_Locus
Caption: USA, according to the manufacturer’s instruction. RT-qPCR was carried out using primers descrived in **Table 6**  Primers used in RT-qPCROXTRMMETHBS1APOEALDH1A3SGK1PENKUCHL1GALGAPDHG6PD

Paper: PMC7036933
